Source: Rummagene, which extracts columns of genes from supplementary tables. Genes are given as human symbols even where the study used another organism, and not in the table's order.

Genes (116): ARVCF BRAF BTD C5 CACNA1G CARD11 CARD14 CASP8 CASR CCL11 CCL3 CCL3L1 CD209 CD28 CD3G COMT CSTA CTLA4 CX3CR1 CXCL12 CXCR1 CYBA CYBB DHCR7 DNAJC21 DOCK8 DSG1 EDA EDAR EDARADD FECH FERMT1 FLG FLI1 FOXP3 GATA3 GINS1 GNA11 GP1BB HDAC4 HIRA HLA-C HLA-DQB1 HLA-DRB1 HLCS HPGD HSPA9 IFIH1 IFNG IL10 IL23R IL2RA IL36RN IL4R IL7R JMJD1C KANSL1 KDF1 KIR3DL1 KRT1 KRT16 KRT9 LBR LIG4 MBTPS2 MCCC2 MSMO1 MSN NCF1 NCF2 NCF4 NEK9 NFKB2 NOD2 NSMCE3 NSUN2 PAH PCCA PCCB PGM3 PIGA PIK3CA PTPRC RBCK1 RBM8A RREB1 SBDS SEC24C SHOC2 SLC29A3 SLC30A2 SLCO2A1 SMARCA2 SPINK5 SRD5A3 SRP54 STAT1 STAT3 SUOX TAF1 TBX1 TGM5 TLR3 TMC6 TMC8 TNFRSF1B TP63 TRAF3IP2 TRAF6 TRPM1 TTC7A UFD1 WAS WIPF1 ZAP70 ZNF750
Column: MGG3-8-e1430-s001.docx-0-AP1S3
Caption: in candidate genes of psoriasis susceptibility locus (PSORS) and risk alleles of C3GN (Table **S1**)  Table S1‐S2  Click here for additional data file

Paper: PMC7549556
